Paper: PMC4600213
Gene lists read by software from the paper's tables and supplementary files (Rummagene). Names were converted to human gene symbols, whatever the organism studied; row order is not kept.

Column: 12864_2015_1977_MOESM7_ESM.docx-0-Gene
Genes (44): MEI4 TRPM4 SOX10 PPFIA3 SNX21 IRAK1BP1 SIPA1L1 SPATA25 MARK4 PABPC1L NUCB2 FRAS1 HRC TRIOBP EXOC3L2 KCNS1 TOMM34 TAS2R1 ZNF335 ELOVL4 PLAUR PLTP SEMA5A ACOT8 LETM2 SIGLECL1 TXNDC11 SFRP2 CTSA ZSWIM3 DNTTIP1 SACK1A TTK TLN2 COG1 PCIF1 DYNC1H1 PHIP ARHGAP35 ZSWIM1 VPS13C ZC3H7A PPFIA2 ACSS3
